Paper: PMC8643410
Source: Rummagene, which extracts columns of genes from supplementary tables. Genes are given as human symbols even where the study used another organism, and not in the table's order.

Column: cjab065.nxml--Gene_symbol
Caption: Africa and primers. The list of utilized primers and related sequences are presented in **Table 1**  Summary of utilized primersH1-0RUNX2SP7SOSTCTSK
Genes (5): CTSK, H1-0, RUNX2, SOST, SP7
